Paper: PMC7319047
Source: Rummagene, which extracts columns of genes from supplementary tables. Genes are given as human symbols even where the study used another organism, and not in the table's order.

Column: v1.xml-Table_1_--E3_Adaptor
Genes (6): RNF4, VHL, CRBN, DCAF16, MDM2, RNF14
